Gene lists read by software from the paper's tables and supplementary files (Rummagene). Names were converted to human gene symbols, whatever the organism studied; row order is not kept.

Genes (38): ACKR3, AIMP1, ANXA11, ANXA5, API5, ATF7, BAK1, BCLAF1, CASP7, CCNB2, CD5, CD6, CDCA7, CDK7, CTLA4, CXCR3, EOMES, GATA3, HLA-DRA, HLA-DRB4, ICOS, IL15, IL7, ITGA6, ITGAV, ITGB1, MAP2K6, MAP4K4, MAPK6, MICA, MKI67, PPP1CC, STAT1, TGFBR3, TIAM1, TNFSF4, TNFSF8, TYMS
Column: 1479-5876-10-146.nxml--Gene_symbol
Caption: analysis was conducted on T cells purified by flow cytometry from PBMCs collected from 1**2**  Microarray data for immune related genes from CD4+ T cells (Table 2a) and CD8+ T cells (Table 2b) with fold increases over baseline control samples, p-values for the differences indicated, FDR for the false discovery rate, and the mean ± SD of pre and post samples for the gene expression rangesa. Genes impacted by ipilimumab in CD4+ T cellsCell cycle relatedCDC2TYMSCCNB2CDK7Cytokines-relatedPGDSTGFBR3IFNyIL-7STAT1SCYE1IL-7RIL-2RαIL-15TNFSF8Chemokines-relatedITGB1CXCR3CXCR7ITGA6Activation, proliferation and differentiation-relatedMKI67ICOSGATA3CTLA-4MICABCL family-relatedBcl3BAK1Bcl2L11BCLAF1Bcl2Apoptosis, MAP kinase and protein kinase-relatedANXA5MAPK6PPP1CCCASP7MAP2K6ANXA11ATF7MAP4K4b. Genes impacted by ipilimumab in CD8+ T cellsCell cycle-relatedCDCA7TNFSF4ITGAVActivation, Differentiation and Interaction-relatedHLA-DRB4HLA-DRACD6CD5EOMESApoptosis, MAP Kinases-relatedTIAM1API5

Paper: PMC3527361
